Source: Rummagene, which extracts columns of genes from supplementary tables. Genes are given as human symbols even where the study used another organism, and not in the table's order.

Genes (1290): A2ML1 AAAS AAGAB ABAT ABCA1 ABCA3 ABCB1 ABCC1 ABCC2 ABCC6 ABCC8 ABCD4 ABCG2 ABHD5 ABL1 ACACA ACAD9 ACADM ACADVL ACAT1 ACE ACHE ACKR1 ACP2 ACP3 ACSF3 ACSL1 ACSL4 ACTA2 ACTB ACTG2 ACVRL1 ACY1 ADA ADA2 ADAMTS13 ADAMTSL1 ADCY2 ADCY8 ADCYAP1 ADIPOQ ADM ADRA1A ADRA2A ADRB1 ADRB2 AFG3L2 AGK AGL AHR AHSA1 AIP AK2 AKR1B1 AKR1C1 AKR1C3 AKT1 ALAD ALAS1 ALAS2 ALB ALDH18A1 ALDH2 ALDOB ALG11 ALG3 ALG5 ALMS1 ALOX5 ALPI ALPL ALS2 AMD1 AMPD1 AMY1C AMY2A ANG ANK2 ANOS1 ANTXR2 APAF1 APC APOA1 APOB APP APTX AQP2 AQP4 AR ARC ARG1 ARL6IP5 ARMC5 ARNT2 ARRB1 ARVCF ASCC1 ASCL1 ASL ASS1 ATF2 ATM ATMIN ATP1A2 ATP1A3 ATP2C1 ATP5F1B ATP6V0A4 ATP7A ATRX ATXN2 AVP AVPR2 AZIN1 B2M BAD BAK1 BAX BAZ1B BBC3 BBS1 BBS4 BCHE BCKDHA BCKDHB BCL10 BCL2 BCL2L1 BCL6 BCR BCS1L BDNF BIRC3 BIRC5 BLNK BMP2 BMP4 BOLA3 BRAF BRCA1 BRCA2 BTD BTK BTNL2 C4A CA1 CA2 CA5A CACNA1A CACNA1C CACNA1D CACNA1H CACNA1S CACNA2D1 CACNB2 CALCR CALM1 CALM2 CALM3 CAMK4 CAMKK2 CAPN1 CASK CASP1 CASP12 CASP3 CASP7 CASP8 CASP9 CASQ1 CASQ2 CASR CAT CAV1 CAVIN1 CC2D2A CCK CCL11 CCL2 CCL20 CCL3 CCL4 CCL5 CCN2 CCN6 CCNA2 CCNB1 CCND1 CCND2 CCNF CCR1 CCR3 CCR5 CCR6 CD14 CD27 CD28 CD36 CD40 CD40LG CD79A CD79B CD81 CD86 CD96 CDC25A CDC25B CDC25C CDC73 CDK12 CDK2 CDK4 CDK6 CDK7 CDKL5 CDKN1A CDKN2A CDKN3 CDSN CEP126 CEP290 CES1 CES2 CETP CFL2 CFLAR CFTR CHCHD10 CHD7 CHEK2 CHI3L1 CHKB CHMP2B CHRM1 CHRM3 CHRNB1 CHST14 CHUK CISD2 CISH CITED1 CLCA4 CLCN1 CLDN16 CLDN4 CLEC7A CLIP2 CLMP CNNM2 COL12A1 COL1A1 COL1A2 COL2A1 COL3A1 COL4A1 COL4A2 COL5A1 COL7A1 COMT COQ7 COX4I2 CPOX CPS1 CPT1A CPT2 CR1 CRAT CREB1 CREBBP CRH CRP CRTC2 CRYZ CSF2 CSF3 CTH CTLA4 CTNNA1 CTNNB1 CTNS CTRC CTSB CTSD CTSH CUTA CXCL10 CXCL11 CXCL2 CXCL8 CXCL9 CXCR4 CYBA CYBB CYCS CYP11A1 CYP11B1 CYP11B2 CYP17A1 CYP19A1 CYP1A1 CYP1A2 CYP1B1 CYP21A2 CYP24A1 CYP27A1 CYP2A6 CYP2B6 CYP2C9 CYP2D6 CYP2E1 CYP2R1 CYP3A4 CYP3A43 CYP4B1 D2HGDH DAO DARS2 DBI DBT DCAF5 DCLRE1C DCT DCTN1 DCTN4 DDB2 DDC DDHD2 DDIT3 DDOST DES DGAT1 DGUOK DHCR7 DHFR DHPS DIO1 DIS3L2 DLAT DLD DLEC1 DLG4 DMD DMPK DMTN DNAJC19 DNASE1L3 DNPEP DOCK8 DPM3 DRC4 DRD2 DRD5 DSC2 DSP DST DUOX2 DUOXA2 DUSP6 DYNC2H1 DYNC2I1 DYNC2I2 E2F1 E2F2 ECE1 EDA EDAR EDARADD EDN1 EDN3 EDNRA EDNRB EEF1E1 EGF EGFR EGLN1 EIF2AK4 EIF6 ELANE ELK1 ELN ELP1 ENG ENOX2 ENPEP ENPP1 ENPP7 EP300 EPCAM EPHA4 EPHX1 EPOR ERAP1 ERBB2 ERBB3 ERBB4 ERCC2 ERCC3 ERCC4 ERCC5 ERCC6 ERCC8 ERLIN2 ESR1 ESR2 ETFA ETFB ETFDH EWSR1 EXOSC8 EXT1 EXT2 F11R F12 F2RL1 F3 F5 F8 FABP1 FAN1 FAS FASLG FASN FBN1 FBP1 FBXO32 FCAMR FCER2 FCGR2A FCGR2B FDPS FERMT1 FEZF1 FGA FGF10 FGF17 FGF2 FGF23 FGF8 FGFR1 FGFR2 FGFR3 FIG4 FKTN FLG FLI1 FLII FLNA FLNC FLRT3 FLT1 FLT4 FMR1 FN1 FOS FOSL2 FOXC2 FOXE3 FOXG1 FOXP1 FOXRED1 FSHR FTL FUCA1 FUS FUT9 FXN FXYD2 G6PC1 G6PD GAA GABBR1 GABRA3 GABRD GALC GALE GALT GAP43 GAPDH GATA1 GATA3 GATM GBA1 GBA2 GBE1 GCDH GCG GCH1 GCK GCLC GDF2 GDNF GFAP GGT5 GHSR GJA1 GJB3 GJB4 GJC2 GLA GLB1 GLE1 GLI2 GLUL GMPPB GNA12 GNAI3 GNAS GNMT GNRH1 GOT1 GP1BB GPC3 GPD1L GPI GPLD1 GPR35 GPT GPT2 GRHL2 GRIA1 GRIA2 GRIN1 GRIN2A GRIN3A GSK3B GSR GSS GSTA1 GSTA2 GSTM1 GSTM2 GSTP1 GTF2H5 GTF2I GTF2IRD1 GUCY1B1 GUCY2F GUSB GYG1 GYPA GYPB GYPC HADHB HAMP HAS2 HBA1 HBA2 HBB HCRT HDC HERC5 HESX1 HEXB HGF HIF1A HIRA HJV HK1 HK2 HLA-A HLA-B HLA-DPB1 HLA-DQB1 HLA-DRB1 HLCS HMBS HMGB1 HMGCL HMGCR HMOX1 HNF1A HNF1B HNF4A HNRNPA1 HNRNPK HP HPD HPRT1 HPSE2 HRH1 HS3ST3A1 HS6ST1 HSD11B2 HSD3B1 HSD3B2 HSF1 HSPA5 HSPB1 HSPG2 HTR1A HTR3A ICAM1 IDS IFIH1 IFNG IFT80 IGF1R IGF2 IGFBP3 IGH IGHMBP2 IGLL1 IKBKB IKBKG IKZF1 IL10 IL12A IL12B IL12RB1 IL13 IL17F IL17RA IL17RC IL17RD IL18 IL1A IL1B IL2 IL23A IL23R IL2RG IL36RN IL4 IL5 IL6 IL7R IMPA1 INPPL1 INS INSR IRF1 IRF5 IRF8 ISCU ISYNA1 ITGA6 ITGB2 ITGB3 ITGB4 ITPR2 IVD IYD JAK2 JMJD1C JUN JUNB JUND JUP KAT5 KAT6B KCNA1 KCNAB2 KCNE1 KCNE2 KCNH2 KCNJ1 KCNJ10 KCNJ11 KCNJ18 KCNJ2 KCNJ5 KCNQ1 KDM1A KDR KIAA0586 KIF1A KISS1R KIT KLHL41 KLK3 KLRC4 KMT2A KRAS KRT14 KRT5 L1CAM LACC1 LBR LCAT LCT LDLR LHX3 LHX4 LIFR LIG4 LIMK1 LIPA LITAF LMBRD1 LMNB1 LOX LPIN1 LPIN2 LPL LRBA LRIG2 LRP5 LRPPRC LRRC8A LYRM7 LYST LYZ LZTR1 MAGEL2 MALT1 MAOA MAOB MAP1B MAP2 MAP2K2 MAP2K4 MAPK1 MAPK10 MAPK3 MAPK7 MAPK8 MAPK8IP1 MAPK8IP2 MAPT MATR3 MBD5 MC4R MCCC1 MCL1 MDK MDM2 ME1 MECP2 MED12 MEFV MEN1 MET MFAP5 MGAM MGME1 MGST1 MIF MIOX MKKS MLH1 MLH3 MLX MLXIPL MLYCD MMAA MMAB MME MMEL1 MMP1 MMP10 MMP2 MMP3 MMP8 MMP9 MMUT MNX1 MOG MOGAT2 MPI MPL MPO MPV17 MS4A1 MS4A2 MSH2 MSH6 MST1 MT-ATP6 MT-CO1 MT-CO2 MT-CO3 MT-CYB MT-ND1 MT-ND2 MT-ND4 MT-ND4L MT-ND5 MT-ND6 MT2A MT3 MTHFR MTOR MTTP MUC1 MVK MYC MYD88 MYF6 MYH11 MYH14 MYH3 MYLK NAGA NAGS NALCN NBN NCF1 NCF2 NCF4 NCOA1 NCR3 NDP NDUFA1 NDUFA11 NDUFAF1 NDUFAF2 NDUFAF3 NDUFAF4 NDUFAF5 NDUFB3 NDUFB9 NDUFS1 NDUFS2 NDUFS3 NDUFS4 NDUFS6 NDUFV1 NDUFV2 NEFH NEK1 NEK9 NEU1 NEUROG3 NF1 NFATC3 NFE2L2 NFKB2 NFKBIA NFU1 NGF NGLY1 NKX2-1 NKX2-5 NKX3-1 NLRC4 NLRP3 NME1 NOD2 NOS2 NOS3 NOTCH3 NPEPPS NPHP1 NPHP3 NPHP4 NPHS1 NPPA NQO1 NQO2 NR1I2 NR1I3 NR3C1 NR3C2 NR4A2 NRAS NRF1 NRTN NRXN1 NSMF NSUN2 NTRK1 NTRK2 NUBPL NUF2 OCRL ODAD1 ODAD3 ODC1 OGG1 OLR1 OPLAH OPRD1 OPRK1 OPRM1 OPTN OTC OTX2 OXCT1 P2RY11 PAM PAM16 PARP1 PAX8 PCCA PCCB PCDH12 PCNA PCOLCE PCSK1 PCSK2 PCYT1A PDE10A PDE11A PDE8B PDGFRA PDHX PDX1 PDYN PECAM1 PEPD PEX13 PEX5 PFKFB4 PFKM PFN1 PGA5 PGD PGM3 PGP PGR PHKA1 PHKB PHOX2B PIGA PIGV PIGY PIK3CA PIK3R1 PKLR PKP2 PLA2G2A PLA2G4A PLAT PLAU PLB1 PLCG1 PLCG2 PLG PLK1 PLP1 PMM2 PMP22 PMS1 PMS2 PNP POLG POLG2 POLR2A POMC POMGNT1 PON1 PON2 PON3 POPDC1 POR POU1F1 POU2AF1 POU6F2 PPARA PPARD PPARG PPARGC1A PPARGC1B PPOX PPP3CA PRDM16 PRKACA PRKAR1A PRKCA PRKCB PRKCD PRKCE PRKCG PRKCSH PRKCZ PRKG1 PRNP PROC PROCR PRODH PROK2 PROKR2 PROP1 PRPH PRPS1 PRSS1 PRTN3 PSAP PSEN1 PSEN2 PSMB8 PSMD3 PSME3 PSMG1 PSTPIP1 PTEN PTGER3 PTGES PTGS1 PTGS2 PTPN1 PTPN11 PTPN22 PTPN3 PTPN6 PYGL PYGM PYY RAB27A RAC1 RAF1 RAG1 RAG2 RAI1 RASA1 RASA2 RASGRF1 RASSF1 RB1 RBP2 RELA REN RENBP RERE REST RET RETN RETREG1 RFC2 RIOX1 RIT1 RNF125 RNF6 RPS6KA3 RREB1 RUNX1 RUNX1T1 RUNX2 RXRA RXRB RYR1 RYR2 SAA1 SALL1 SAR1B SCD SCN10A SCN11A SCN4A SCN5A SCN9A SCNN1A SCNN1B SCNN1G SDCCAG8 SDHA SDHAF1 SDHB SDHC SDHD SEC24C SEC63 SELE SELL SELP SEMA3A SEMA3C SEMA3D SERPINE1 SERPING1 SFN SFRP4 SFTPB SFTPC SHH SI SIRT1 SIX3 SKI SLC11A1 SLC12A1 SLC12A3 SLC17A7 SLC19A3 SLC22A5 SLC25A19 SLC25A20 SLC25A26 SLC25A4 SLC26A2 SLC26A3 SLC26A4 SLC29A3 SLC2A1 SLC2A2 SLC2A4 SLC33A1 SLC34A1 SLC34A3 SLC37A4 SLC39A4 SLC46A1 SLC4A1 SLC5A1 SLC5A2 SLC5A5 SLC6A19 SLC6A2 SLC6A3 SLC6A4 SLC6A8 SLC7A7 SLC9A3 SLCO1B1 SLCO1B3 SLPI SMAD1 SMAD3 SMAD4 SMARCAD1 SMARCB1 SMN1 SMPD1 SNAP25 SNCAIP SNTA1 SOAT1 SOAT2 SOD1 SOD2 SOD3 SOS1 SOS2 SOX10 SOX2 SOX3 SP1 SPARC SPI1 SPIB SPINK1 SPINK5 SPINT2 SPP1 SPRY4 SPTLC2 SQSTM1 SRC SRCAP SRD5A2 SREBF1 SREBF2 SSR4 ST3GAL5 STAC3 STAT1 STAT3 STAT4 STING1 STK11 STX11 STX1A SUGCT SULT1A1 SULT1E1 TAC1 TACR1 TACR3 TACSTD2 TAF1 TAF15 TALDO1 TANGO2 TARDBP TBK1 TBL2 TBX1 TBX21 TBXA2R TCF3 TCF4 TCN2 TCTN2 TDP1 TDRP TECRL TEK TEP1 TFAM TG TGFA TGFB1 TGFB2 TGFB3 TGFBR1 TGFBR2 TGM1 TH THBD THBS1 THPO THRA THRB TIAM2 TIMP1 TIRAP TLR2 TLR4 TLR9 TMEM126B TMEM138 TMEM165 TMEM216 TMEM231 TMEM237 TMEM67 TNC TNF TNFRSF11B TNFRSF1A TNFRSF1B TNFSF10 TNFSF15 TNFSF4 TNPO3 TNXB TOP1 TOP2A TP53 TP63 TPO TRAF3IP2 TRDN TREH TREM2 TREX1 TRH TRHR TRIM2 TRIM26 TRIM63 TRIP11 TRIP4 TRMU TRNP1 TRPC3 TRPM2 TRPM4 TRPV1 TRPV3 TSC1 TSC2 TSFM TSHB TSHR TTC19 TTPA TTR TWNK TXN TYMP TYR TYRP1 UBAC2 UBE3A UBE3B UBQLN2 UCP1 UCP2 UCP3 UFD1 UGT1A1 UNC13A UNC13D UNC80 VANGL1 VAPB VCAM1 VCP VEGFA VPS11 VRK1 WAC WAS WDR11 WDR35 WFS1 WIPF1 WNK1 WT1 WWOX XDH XIAP XK XPA XPC XYLT2 ZEB2 ZNF365 ZNF423
Column: mmc3.xlsx-The_targets_for_COVID-19-Gene_symbol

Paper: PMC7194979
